Paper: PMC11384722
Gene lists read by software from the paper's tables and supplementary files (Rummagene). Names were converted to human gene symbols, whatever the organism studied; row order is not kept.

Column: 11658_2024_Article_632.nxml-Table_1-Target_direct_and_indirect
Genes (11): LDHA, HK2, SLC2A1, SHMT1, FBP1, PKM, PTEN, SLC7A5, PFKL, ACSS2, NOX4
